Source: Rummagene, which extracts columns of genes from supplementary tables. Genes are given as human symbols even where the study used another organism, and not in the table's order.

Genes (7): ARHGEF12, C16orf95, CDCA2, CSNK1E, MLLT10, PLEKHG1, SLCO1A2
Column: WNL-2024-100807.nxml-Table_1-Nearest_gene

Genes (5): C16orf95, CDCA2, MLLT10, PLEKHG1, SLCO1A2
Column: WNL-2024-100807.nxml-Table_2-Nearest_gene

Genes (6): C16orf95, CDCA2, GNA12, MLLT10, PLEKHG1, SLCO1A2
Column: WNL-2024-100807.nxml-Table_3-Leading_variant_gene

Paper: PMC11361830
